Source: Rummagene, which extracts columns of genes from supplementary tables. Genes are given as human symbols even where the study used another organism, and not in the table's order.

Genes (8): C3 C9 C4A C12orf57 C7 C6 C5 C2
Column: nihms-1997542.nxml-Table_1-ID

Paper: PMC11210183
